Paper: PMC10257653
Source: Rummagene, which extracts columns of genes from supplementary tables. Genes are given as human symbols even where the study used another organism, and not in the table's order.

Column: 42003_2023_5015_MOESM5_ESM.xlsx-chromatin_remodelers-Unnamed_3
Caption: from NCBI Gene Expression Omnibus (GEO; https://www.ncbi.nlm.nih.gov/geo/). The analyzed datasets include: BG4 ChIP-seq in K56**2**  Supplementary Data 2
Genes (85): SMARCE1, EMSY, RBBP5, KAT2B, EZH2, KDM5B, KAT7, CTBP1, BRCA1, PHB1, PRMT3, ARID1B, ASH1L, KDM2B, PAXIP1, PRMT5, SAFB, SIN3B, PYGO2, RCOR1, KMT2A, SAP30, HCFC1, TAL1, MTA3, SUZ12, YEATS2, YEATS4, ASH2L, KAT8, MBD2, DNMT3B, SMARCA5, KDM2A, MTA2, SMARCC2, DR1, BRD4, GATAD2A, BMI1, SIRT6, HDAC2, CBX5, KDM3A, L3MBTL2, SETDB1, EHMT2, SPI1, DNMT1, MIER3, ARID2, KMT2B, KDM4B, HDAC3, EP400, EED, CHD4, HDAC6, SAP130, SMARCB1, MTF2, KDM5A, HDAC1, CENPT, SIN3A, MIER1, PHF20, PAF1, DMAP1, MIER2, CBX3, PHF8, SCMH1, ZNF335, ZNF451, NSD2, BCOR, PHF21A, AKAP8, KDM1A, BRD9, CHD1, ATRX, GATAD1, MECOM

Column: 42003_2023_5015_MOESM5_ESM.xlsx-transcript_factors-Unnamed_3
Caption: from NCBI Gene Expression Omnibus (GEO; https://www.ncbi.nlm.nih.gov/geo/). The analyzed datasets include: BG4 ChIP-seq in K56**2**  Supplementary Data 2
Genes (653): ZNF460, ZNF239, ZFP62, ARNT2, ZNF133, NFE2, ZNF230, IRF3, ZNF7, ZNF550, SALL1, ZNF580, AHDC1, MLXIP, TRIM22, RCOR2, TBPL1, BATF2, ZSCAN30, ZNF232, HMG20A, ZNF865, UBTF, HNF4G, MAF1, ZNF512B, HMG20B, ZNF737, SMAD4, KDM6A, NKRF, MLLT1, CSRNP2, ZNF17, CDC5L, RHOXF2B, MNX1, FOSL1, SRF, ZNF175, SOX13, DZIP1, TIGD6, ZNF764, NFXL1, ZNF557, ZNF260, LCORL, ZNF609, ZNF383, PTTG1, ZGPAT, MAFF, KLF10, ZNF569, ZNF511, E2F2, HNF1A, DEAF1, ETV6, ZNF362, ZNF142, ZNF143, HLF, ZFP1, THAP9, KRABD5, RXRA, PHTF2, ZBTB40, NFIA, SOX5, ZNF318, TEAD3, KLF9, RXRB, ZNF655, ZNF696, CERS6, ZNF33B, SIX5, CREM, ZNF773, ZNF571, ZNF397, THRB, HNF4A, NR2C1, ELK4, ELK3, DMBX1, TFDP2, TBX18, E2F7, ZNF79, FOXC1, NR2F2, ZNF160, ZSCAN12, ZNF414, TCF3, ZNF605, ZFHX3, MYC, FOXK1, TRIM28, ZNF548, ID3, SNAPC5, MXD1, ZNF347, ZNF556, ZSCAN21, TCF12, ZNF592, ZNF432, AHR, ZNF280D, ZNF212, ZNF563, ZNF839, ZNF446, ZNF274, SMAD2, GZF1, ZNF316, ZNF761, ZNF576, MEF2D, ZNF20, STAT6, SP2, THAP4, USF2, ZKSCAN3, TBX2, HOXD1, ZNF197, ZNF277, XBP1, SMAD9, GABPB2, CBX2, SIX1, ZNF431, CREB3, ZNF264, ZFP90, CTCF, ZNF709, ZNF713, SP140L, ZNF660, ZNF792, ZNF12, ZNF583, RFX1, NR0B1, NFIB, ZNF10, TEAD4, RLF, SOX6, ZNF350, NRL, ZNF430, ZNF441, ARID3B, NFIC, ADNP, ZNF652, CEBPA, RERE, ZNF205, NFIL3, ZBTB42, ZNF445, HOXA10, ZNF367, SP5, ATF2, RNF2, CHAMP1, MEF2A, ZNF510, ZC3H8, ZBTB10, ZNF219, ZMIZ1, ZNF639, ZNF790, TSC22D4, FUBP3, ZSCAN9, ZSCAN5A, PHB2, NR2F6, ZNF614, ZNF782, RREB1, ZNF101, IRF9, ZSCAN31, ZNF138, NFE2L2, FOXK2, ZNF30, LBX2, PATZ1, ZFP30, ZNF331, DDIT3, ELF1, RORA, ZNF707, FOXJ2, ZNF44, RBPJ, ZNF224, HOMEZ, CEBPD, ZNF746, ZNF398, ZNF670, ZNF354B, PRDM4, TCF15, SNAPC4, ELF4, ZNF526, THAP11, RBAK, NFYB, ZNF775, USF1, ZNF395, RFX3, EGR1, TFAP4, NEUROD1, ZEB1, ARNT, CGGBP1, TBP, SMAD3, ESRRA, TERF1, ZNF672, RCOR1, ZBED5, ZEB2, ZNF586, ZFY, TEAD1, ZNF48, ZNF319, FOXO1, MLLT10, ZNF687, ZNF561, LEF1, ZNF280B, ZIK1, GABPB1, ARID1B, ZXDC, ZBTB37, ETS1, ZHX2, HOXA3, ZNF507, BHLHE40, TIGD3, BMAL1, ZNF697, TEF, REL, ONECUT1, GABPA, ZNF597, HNRNPK, CBX1, ZNF484, CHCHD3, HMGXB3, ZNF140, ZNF180, E2F8, ETV1, ZFP37, CC2D1A, E2F3, ZNF251, YY1, FOXA1, BACH1, HSF2, ZNF148, HHEX, POGK, CEBPB, ZBTB12, NR5A1, ZHX1, MXD3, ZKSCAN1, NR2C2, ETV4, E2F1, ZNF333, KLF12, ZNF577, HOXA7, ZNF607, IRF5, ZBTB26, ZNF699, TFAM, ZNF25, ZNF317, GLI4, KLF6, ZNF276, CUX1, MXI1, ZNF33A, ZHX3, ZNF77, ZNF184, CREB5, E2F5, FOXJ3, SIX4, HMGXB4, ZBTB3, KLF11, CTCFL, NFKB2, ATF3, ATF6, GPBP1L1, LRRFIP1, ZMYM2, SMAD1, ZNF800, ZNF570, ZMAT5, ZNF134, ZBTB39, ZNF786, GATA4, ZNF749, ZNF766, ETV5, MGA, PAX8, MLX, IFI16, NR1H2, GFI1, THAP8, HIVEP1, ZNF678, ZFP91, ZBTB9, ZNF503, LIN54, BMI1, E2F6, HINFP, CEBPZ, ZNF263, GRHL1, ZNF530, RFX7, ZNF343, ZNF501, MEIS1, OBI1, ZNF75A, GMEB1, ZNF337, ZNF785, ZNF84, SP1, ZNF281, MAFK, SNAI1, MYRF, ZNF784, ZNF256, ATAD3A, NR3C1, TCFL5, ZUP1, ZNF3, ZBTB14, DLX4, DMTF1, DRAP1, ZNF710, TSHZ1, PKNOX1, ZNF772, ISX, FOXP4, ATF4, ZNF324, NFYA, ZNF543, GMEB2, ZNF18, ZNF24, ZZZ3, ZNF891, GATA1, ZBTB2, ZNF518B, PPARG, ARID4A, ZNF629, ZBED4, RFX5, ZFP82, THAP1, HBP1, CEBPG, MBD1, ZNF83, ZNF776, TCF7L2, ZNF354C, HEY1, BCL6, ZNF408, YBX1, ZNF485, ZNF691, THAP12, CREB3L1, ZNF646, PLSCR1, KLF1, MTF1, GATAD2B, ZNF695, ZNF740, ZNF165, ZSCAN22, PREB, ZBTB34, ZNF76, ZNF549, ZNF253, ZNF490, HOXA5, CBFB, ZNF217, MYBL2, NRF1, SKIL, ZNF558, ZNF584, GLMP, SREBF2, IRF1, ZBTB21, E4F1, ZNF121, THRA, ZNF717, ZNF296, ZNF221, HOXA9, AKNA, TFCP2, ZNF668, ILK, ZNF674, ZNF513, CLOCK, BRF2, EEA1, PBX2, NKX3-1, PRDM10, ZNF512, MYNN, ZNF724, ZNF329, ISL2, ZNF608, GPN1, MTERF2, PITX1, ZNF146, ZNF619, TP53, NFYC, ZKSCAN8, ZNF562, ZNF181, EP300, ZNF215, E2F4, IRF2, ZFP64, ZBTB33, TRIM25, TSC22D2, MAX, MEIS2, ZNF527, JUND, POU5F1, ZNF34, ZNF778, TCF7, LCOR, ZBTB24, ZNF615, ZNF407, ZFP41, NFAT5, FOXA3, ZNF257, ZNF275, ZNF384, XRCC5, GLYR1, RELA, ZKSCAN5, IKZF1, ZNF551, MIXL1, ZNF780A, THAP7, ZNF234, ZNF382, SATB2, RUNX1, ZMYM3, MAFG, ZNF436, MITF, ONECUT2, SRY, ETS2, ZNF124, ARID4B, VEZF1, ZBTB49, FOXA2, HNF1B, KLF13, ZNF57, ZSCAN20, ZNF850, BHLHA15, ZBTB5, NR4A1, BCLAF1, ELK1, CHD7, SMAD5, NFATC3, TRIM24, ZNF574, ZBTB44, MECOM, BAZ2A, ZFP14, TRAFD1, ZNF644, ZNF280A, ZBTB25, ZNF23, ZBTB17, MNT, PPARD, HES1, TFE3, ZNF816, ZNF552, RARG, ZNF616, ZBTB7B, GATA2, ELF2, ZNF174, ZNF770, CREB1, ZNF589, NR0B2, ARHGAP35, NFIX, ARID3A, JUN, ZBTB43, AFF4, REST, ZNF777, USF3, ZSCAN32, SFPQ, ZNF444, ZNF41, SP110, AFF1, PRDM15, NR2F1, ZNF700, TFDP1, ZBED1, ZNF292, ZSCAN29, STAT5A, DACH1, PAXIP1, FOXO4, ZSCAN25, DLX6, TEAD2, ZBTB11, ZBTB4, ZBTB8A, OTX1, STAT5B, IKZF5, ZNF547, ZNF483, ZNF468, ATF1, ESRRB, TBX3, HMBOX1, FUBP1, FOSL2, SOX18, ZNF311, ZNF572, GTF2I, BCL3, ZNF449, MAZ, HIC2, ZNF282, SREBF1, ZBTB46, TGIF2, KLF16, FOXQ1, ATF5
